Paper: PMC4312246
Gene lists read by software from the paper's tables and supplementary files (Rummagene). Names were converted to human gene symbols, whatever the organism studied; row order is not kept.

Column: v1.xml-Table_1-Gene_Name
Genes (8): STEAP2, SLC39A8, FTL, TF, CYBRD1, FTH1, SLC39A14, TFRC

Column: v1.xml-Table_3-Gene_Name
Genes (6): FTL, HEPHL1, FTH1, APP, HEPH, CP
